Paper: PMC4506389
Source: Rummagene, which extracts columns of genes from supplementary tables. Genes are given as human symbols even where the study used another organism, and not in the table's order.

Column: bjc2015205a.nxml--Gene
Caption: susceptible tissue, with the exception of PRKAR1A, a TSG that defined two susceptible tissues (**Table 2**)  The susceptible tissue/subtissue and cancer type associated with the TSGs and POGs identified for analysis, plus the expression of these genes in susceptible vs nonsusceptible tissuesATMSTK11NF1RB1SMAD4CDKN2AMEN1BRCA2PRKAR1APHOX2BPTCH1MLH1BRCA1TP53MSH2RETTSHRMPLALKEGFRLMO1KITHRAS
Genes (23): ALK, STK11, ATM, RB1, PTCH1, PHOX2B, PRKAR1A, BRCA1, RET, MLH1, EGFR, LMO1, MSH2, SMAD4, NF1, TP53, CDKN2A, MPL, KIT, HRAS, TSHR, BRCA2, MEN1
